Paper: PMC5587889
Source: Rummagene, which extracts columns of genes from supplementary tables. Genes are given as human symbols even where the study used another organism, and not in the table's order.

Column: mmc3.xlsx-Sheet1-Supplemental_Table_2
Caption: mRNAs in the XPO5 shRNA knockdown and control DU145 cells. As shown in the **Supplemental Table S2**  Supplemental Table S2Fold mRNA in XPO5 shRNA and Control DU145 cells
Genes (89): CUL2, CDK1, KNTC1, CDK4, CDK7, PCNA, GADD45A, MCM2, CCNH, RAD17, CHEK1, ANAPC4, CDC20, CCND1, GTF2H1, ANAPC2, RBL1, TFDP1, CCNC, CUL3, MNAT1, CDKN2B, RBL2, ATM, B2M, BCCIP, RAD51, DIRAS3, TP53, CCNG1, RAD1, KPNA2, CDKN1A, UBA1, CDK5RAP1, MKI67, CKS2, BRCA2, CCNT2, CDK8, RPA3, CDK5R1, CCNT1, ATR, BAX, MCM5, BCL2, MAD2L2, CCNB1, CUL1, RPL13A, GTSE1, MCM4, CDKN2A, CCNB2, CDKN3, SKP2, CCND2, RBBP8, MAD2L1, MCM3, ABL1, CCNF, CDK2, HUS1, GAPDH, BIRC5, SERTAD1, HERC5, CCNG2, ACTB, DDX11, NBN, RAD9A, BRCA1, DNM2, CKS1B, CCNE1, SUMO1, CDC34, MRE11, TFDP2, CHEK2, HPRT1, RB1, CDK6, E2F4, CDKN1B, CDC16
